Paper: PMC12099217
Source: Rummagene, which extracts columns of genes from supplementary tables. Genes are given as human symbols even where the study used another organism, and not in the table's order.

Column: CPR-58-e13799-s001.pdf-3-BDKRB2
Genes (24): CDH13, JUNB, HGF, IGFBP7, SGK1, LDB2, NFASC, SLC44A1, CFH, ARNT2, SHC2, HIPK2, A2M, NIBAN1, DSP, PDGFRA, PTPRF, C3, HSPA2, SEPTIN2, GANAB, IL1R1, CXCL8, TGFB3

Column: CPR-58-e13799-s001.pdf-4-Unnamed_1
Genes (20): FKBP9, MXRA5, ITGA2, TMTC3, IFITM1, ARRDC3, AHNAK2, APOE, CYTH3, CXCL1, SLC6A6, PLBD2, SYNE3, TCIM, MMP15, TNFSF11, CGNL1, ERO1A, AKNA, PSD3

Column: CPR-58-e13799-s001.pdf-5-ECM1
Genes (23): ADRA1B, TIMP3, TSPYL2, MYLK, TRPA1, ENPP2, ITGB3, AKR1B1, RGS18, NID2, SCD, PLOD2, NPTXR, PABPC1, VIM, TGM2, LY6E, PSD4, HTRA3, GPRC5C, ADAM23, PTX3, CASP7

Column: CPR-58-e13799-s001.pdf-6-Unnamed_0
Genes (25): RDH10, CALR, FBN2, ID1, ABCC4, CDK14, C5orf15, MCTP2, SHISAL1, SLC6A15, PIP4K2A, SLC16A4, ADPGK, DOC2B, COL4A2, BTG2, RGMB, ARL2BP, FLNC, HSP90B1, FGF10, AFAP1, SLC39A9, PCDH7, NEDD4

Column: CPR-58-e13799-s001.pdf-7-Unnamed_1
Genes (19): CHST7, SMOX, TRNP1, PHGDH, ME1, AKR1C3, ABCC3, CCDC14, GBP2, CD109, CSPG4, LAMA4, TRANK1, PLXND1, IFI6, MMP11, MAP1A, AKAP7, PHLDA1

Column: CPR-58-e13799-s001.pdf-8-STC1
Genes (23): FBXO32, USP53, DAB2, DIRAS3, ANK2, LDHA, BSCL2, S1PR3, SEMA3C, DPYD, LMAN1, KSR1, THRB, C11orf96, CTSL, ZBED3, IQSEC1, FNDC10, SESN2, PLXDC2, ECE1, SERINC1, COMP

Column: CPR-58-e13799-s001.pdf-9-F3
Genes (22): KIF3B, FZD1, STAT3, CYFIP2, BCAT1, PAPSS2, CMKLR2, GNG7, AVL9, ZMAT3, MANF, SLC35F5, TBXAS1, SLC1A4, LGR5, NFKBIZ, MT1X, SAMD9, DUSP1, IFITM3, NECAP2, BTN3A3
